Source: Rummagene, which extracts columns of genes from supplementary tables. Genes are given as human symbols even where the study used another organism, and not in the table's order.

Genes (6): C6 C4A C5 C7 C2 C3
Column: mmc1.xlsx-Table_S1_Gene_list_of_Cluster1--Cluster

Paper: PMC13539260
